Paper: PMC10229365
Source: Rummagene, which extracts columns of genes from supplementary tables. Genes are given as human symbols even where the study used another organism, and not in the table's order.

Column: JVIM-37-1250.nxml--Marker
Caption: wA flow cytometric immunophenotyping panel (Table **1**)  Table depicting antibody clone, manufacturer, and target for the flow cytometric immunophenotyping panel and immunohistochemistry (IHC)CD44CD5CD4CD8CD21CD3 (IHC)CD20 (IHC)
Genes (5): CD5, CD8A, CR2, CD4, CD44
